Paper: PMC9822106 (part 152 of 178)
Source: Rummagene, which extracts columns of genes from supplementary tables. Genes are given as human symbols even where the study used another organism, and not in the table's order.

Column: pcbi.1010761.s009.xlsx-Fib_GEMs-V2085
Genes (19): HOMER1, DRC12, PTPRJ, CCSAP, TBC1D19, FST, ATR, XKR8, DIDO1, SLK, UFL1, EGR2, BMI1, LPAR6, NEIL2, CD83, ZNF121, BRICD5, SNAPC4

Column: pcbi.1010761.s009.xlsx-Fib_GEMs-V2086
Genes (18): TPM2, KIAA2013, ITPR1, VEZF1, UNKL, AP2B1, ABCD1, USP7, TIMP1, LYSMD3, TLE1, APBB1, NAGA, AQP3, TCF4, RELT, CENPT, PBXIP1

Column: pcbi.1010761.s009.xlsx-Fib_GEMs-V2087
Genes (19): INPPL1, SPRR3, GPALPP1, MAP3K3, AHR, MBD3, MAGEE1, CAVIN1, MTREX, RTKN2, ZNF41, SZT2, WDR83, RNF111, SLC10A7, SERTAD3, NR4A2, ERO1B, ABCB7

Column: pcbi.1010761.s009.xlsx-Fib_GEMs-V2088
Genes (19): ZNF277, ZSCAN9, TTC9, HERC2, CTSV, HBEGF, MALT1, FUCA1, PROSER1, RLF, S100A2, PRR14L, QRSL1, ULK3, OTUD7B, TSPYL2, USF1, GABBR1, FGD3

Column: pcbi.1010761.s009.xlsx-Fib_GEMs-V2089
Genes (17): DIS3, TAFA2, TECPR1, ZNF845, PTPRS, VPS39, HERC6, KDM3B, KAT6A, RP2, ARMH3, TMEM91, GNL3L, ZBTB7B, CTC1, DNMT3A, BACE2

Column: pcbi.1010761.s009.xlsx-Fib_GEMs-V2090
Genes (18): POLL, IER2, FAM193B, MED13, ZNF775, PCYT1A, SERAC1, DNAJC16, SYNE2, SNX27, MFSD8, CUL9, KCNK5, TSPYL2, TMEM120B, EEIG2, B4GALT1, CEP162

Column: pcbi.1010761.s009.xlsx-Fib_GEMs-V2091
Genes (16): AMIGO2, FAABTP, ZFYVE28, USP4, KLHDC4, RP2, SLC35E3, ANKRD27, ZNF644, SLC2A14, EAF2, KIF2A, NFX1, ZRANB1, STAT6, CBX7

Column: pcbi.1010761.s009.xlsx-Fib_GEMs-V2092
Genes (17): KIAA0513, STX1A, POLD4, SC5D, MT2A, DDX10, PPP1R10, UGGT1, GOLGA8A, USP53, CALD1, ABHD15, GBA2, JADE1, AKR1B10, RNF144B, CDK13

Column: pcbi.1010761.s009.xlsx-Fib_GEMs-V2093
Genes (15): PPP6R1, MICB, CA11, RNF170, NVL, EZH1, MTMR9, NUP98, TRIB3, KYAT1, ANKRD37, ITM2A, PPM1F, SEC16A, CEP170

Column: pcbi.1010761.s009.xlsx-Fib_GEMs-V2094
Genes (16): PPP1R12C, MMP14, USF3, TAF1, PDK3, LIMA1, DDX10, ITFG2, GNAQ, FTL, VPS45, RIMKLB, FBXO11, LBH, ATP7A, PCYT2

Column: pcbi.1010761.s009.xlsx-Fib_GEMs-V2095
Genes (17): IRAK3, AP1G2, MED15, MKNK2, ZNF200, ABCA2, ABCA1, MYSM1, GHRL, DCAF16, DIAPH2, TMEM71, MSI2, ANKRD13A, DDX19A, VPS41, NUDT16

Column: pcbi.1010761.s009.xlsx-Fib_GEMs-V2096
Genes (16): RALGPS2, RPTOR, GABPA, HELZ2, H2BC21, CDK11A, IREB2, RREB1, PDE6B, NBEAL2, ZNF692, TSC22D2, ATXN2L, KIF1B, NMT2, FBXO28

Column: pcbi.1010761.s009.xlsx-Fib_GEMs-V2097
Genes (16): SNRNP48, ATP1B1, SYNJ2BP, FZD3, SOD2, NISCH, SLC39A8, CCDC80, ZBTB43, GDF11, WWP1, SLC7A7, CLASP2, RAD51D, DHX40, PI4KA

Column: pcbi.1010761.s009.xlsx-Fib_GEMs-V2098
Genes (17): DGKA, PAFAH2, ZSCAN18, EP400, ITFG2, CTSK, ASXL1, AFAP1L2, KPNA2, THAP12, FBLN7, TCF20, SBF2, BRCC3, VIPR1, DBF4B, HPS1

Column: pcbi.1010761.s009.xlsx-Fib_GEMs-V2099
Genes (17): CEBPA, CD59, TGM2, ZNF703, PHF12, CEP120, NUP153, NEDD1, ARHGEF2, NUP50, UBR1, ANKS3, ZNF26, TXN, ELF4, BLOC1S6, TOP3A

Column: pcbi.1010761.s009.xlsx-Fib_GEMs-V2100
Genes (17): CASP2, ZNF692, ELMOD3, RASA2, CXorf38, CLASRP, CBLB, PHTF1, TSLIG3B, N4BP2, LMNA, CLASP2, HIC2, H2AC25, MYSM1, MTMR11, GATAD1

Column: pcbi.1010761.s009.xlsx-Fib_GEMs-V2101
Genes (18): KMT5C, MYL1, ALG11, UGGT1, FURIN, CTSB, EBF1, SLCO3A1, DCAF16, ZNF83, GPCPD1, AP4B1, REV3L, ARB2A, DMXL1, DUSP2, IKBKB, VPS9D1

Column: pcbi.1010761.s009.xlsx-Fib_GEMs-V2102
Genes (17): SOD3, SPHK2, STAG1, LGALS8, ARID3B, TUT1, ORC2, ZNF668, TSC1, ZKSCAN8, CDC42EP4, LRRC37B, WDR11, CMTR1, HSPA1L, CCNL2, TSLIG3B

Column: pcbi.1010761.s009.xlsx-Fib_GEMs-V2103
Genes (16): GDAP2, SMARCD3, AGFG2, CYB561D2, PDZD4, ZYG11B, NDE1, DLG4, EEIG2, ZNF318, BACH1, DYRK1A, ZFC3H1, MYO5A, PAXBP1, LAMA4

Column: pcbi.1010761.s009.xlsx-Fib_GEMs-V2104
Genes (17): TENT4A, PM20D2, NADSYN1, PFKFB3, RBM27, PHF8, BCLAF3, WDR73, LRG1, ATXN7L2, STK38L, RABGAP1, SPATA13, SH2B2, KLF8, PTCD3, ERO1A

Column: pcbi.1010761.s009.xlsx-Fib_GEMs-V2105
Genes (15): SCYL2, NSUN5, MCRIP2, NBPF14, RIPK2, FOXJ3, PHACTR4, GTPBP2, GTF3C1, MED29, DNAH1, CDK5RAP1, CATSPER1, ZNF350, ARHGAP26

Column: pcbi.1010761.s009.xlsx-Fib_GEMs-V2106
Genes (17): TUBA1C, BTN3A1, EDNRB, IL1RAP, ACYP2, RRAS2, TOR1AIP2, RNF103, LYST, ZNF517, CERK, C11orf71, SIN3A, CCDC71L, SETX, ATP10A, FHIP2B

Column: pcbi.1010761.s009.xlsx-Fib_GEMs-V2107
Genes (19): LMBRD2, HIVEP2, ANKRD35, CWC22, MIEF1, ANKRD36B, BCL6, ZNF316, GCC1, RPRD1B, ERRFI1, CMTR1, ZFC3H1, TOGARAM1, CCL3, S100A11, DEPP1, FRS3, APOL3

Column: pcbi.1010761.s009.xlsx-Fib_GEMs-V2108
Genes (16): THBD, METAP1D, AZGP1, FCGR2A, FRAT2, PARP10, USP38, AFF1, ZNF282, PPP1R3D, PARP6, ZNF692, CENATAC, PLAU, RBMXL1, PGAP1

Column: pcbi.1010761.s009.xlsx-Fib_GEMs-V2109
Genes (15): FOSB, GDF11, ACYP2, FOS, HGSNAT, VPS18, OSBPL10, HSPB1, GPANK1, PTER, RMDN2, ASGR1, RAP1GDS1, RREB1, NBR1

Column: pcbi.1010761.s009.xlsx-Fib_GEMs-V2110
Genes (19): NOTCH4, GALNT7, CBX4, ZNF317, ZNF148, KLHL2, DUSP14, NACA2, TRAPPC2, MCRIP2, SAXO6, MEOX1, RDH10, CTDSPL2, KLF16, GPX3, HEATR5B, MPHOSPH9, FEM1C

Column: pcbi.1010761.s009.xlsx-Fib_GEMs-V2111
Genes (18): SARM1, SEC31B, AP1G1, ZNF420, ACKR3, CNEP1R1, CXCL14, CRCP, COL6A2, USP18, ARL4C, PLEKHO2, TPM1, PPP1R9B, MON2, MED13L, HERC4, SACM1L

Column: pcbi.1010761.s009.xlsx-Fib_GEMs-V2112
Genes (18): PIBF1, RAB8B, SRGAP2B, KIAA0040, VPS26B, MSC, ZFHX3, ZNF445, MCM3, BLVRB, RBM12, TTF1, DHX40, ZSCAN9, PRKAR2A, BRD10, WDR73, CAV1

Column: pcbi.1010761.s009.xlsx-Fib_GEMs-V2113
Genes (18): EPS15L1, ZNF468, SPG11, OSBPL7, TMPRSS2, ICAM1, SCPEP1, IL32, AKAP12, CRISPLD2, MBD6, ZNF652, MTMR6, TBC1D25, MEI1, KANSL2, CAPRIN2, MLYCD

Column: pcbi.1010761.s009.xlsx-Fib_GEMs-V2114
Genes (18): ZNG1E, REL, ALG6, ESF1, PABIR2, PIK3C3, PTP4A3, KRI1, LGALS7, FLCN, ZNF766, GABARAP, S100PBP, SELENOO, MLH3, ANKRD27, PLCG2, NOP9

Column: pcbi.1010761.s009.xlsx-Fib_GEMs-V2115
Genes (15): PLEKHH2, TMEM120B, ZNF669, CHIC1, SP140L, SOS2, N4BP1, RCBTB1, KDM2B, SAT1, MLXIP, ATF2, WDR54, FHIP2A, LYAR

Column: pcbi.1010761.s009.xlsx-Fib_GEMs-V2116
Genes (19): SAXO6, DPF2, PLPP1, ASXL2, ARMH3, FRMD8, DGCR8, DNMT3A, NCOA7, SEMA4F, RNF38, MMP10, HAUS3, ZFHX3, MEF2A, PYROXD1, HAS1, AP3M1, USP12

Column: pcbi.1010761.s009.xlsx-Fib_GEMs-V2117
Genes (16): MNT, LSM14B, NAA25, SERPINH1, SCAF4, ANKRD36C, NFKBIA, EMSY, SHLD2, CLDN14, APOL1, NCAM1, ABCD4, SPTLC2, CSTA, NPIPB4

Column: pcbi.1010761.s009.xlsx-Fib_GEMs-V2118
Genes (16): LGALS3BP, PCYT2, ZBTB25, SMARCD3, RFX1, ZNF12, FBXO38, ARRDC3, SH3YL1, KMT5C, IL11RA, CLDN4, ABCA2, ADHFE1, CEP192, PPP1R15B

Column: pcbi.1010761.s009.xlsx-Fib_GEMs-V2119
Genes (19): EXOG, TRIM23, SCYL3, DLG4, MRPS31, DCAF15, PRPF39, OLFML2A, TRAPPC8, NUP160, ARRDC4, SLX4, MTG1, SMC1A, VWF, UPP1, SP1, FICD, IFI44L

Column: pcbi.1010761.s009.xlsx-Fib_GEMs-V2120
Genes (18): DCP1A, MSH3, SKI, SUPT6H, GALT, AGO2, ZNF316, CD4, WASHC1, APOBEC3F, NEU3, BRAF, PEX39, FAXDC2, ENO2, LGALS3, RFNG, NSUN6

Column: pcbi.1010761.s009.xlsx-Fib_GEMs-V2121
Genes (18): P4HA2, KLHL18, ARSD, TSC1, CD81, IRF9, BATF3, PRKD3, CCNYL1, COG5, MMP7, DPF2, TAF8, TMEM80, RSKR, TUBGCP2, POGK, KBTBD3

Column: pcbi.1010761.s009.xlsx-Fib_GEMs-V2122
Genes (15): DUSP23, ARHGAP17, R3HCC1L, SUCO, RETREG3, POLK, SLC36A1, MT1E, PARP12, RAB3GAP1, CDKN2C, PIBF1, PHF3, PPM1D, CUL3

Column: pcbi.1010761.s009.xlsx-Fib_GEMs-V2123
Genes (19): BTG1, SIN3B, R3HDM2, THAP2, CRTC3, FMNL3, ZBTB7B, LGALS1, ZNF830, UXS1, MIOS, NUP160, PCED1B, RAB8B, TTYH3, HERC3, PPP1R3E, FRAT2, CRTC2

Column: pcbi.1010761.s009.xlsx-Fib_GEMs-V2124
Genes (17): MROH8, DHRS1, GDF10, SETDB1, FLT1, KRABD2, ZBTB2, ZNF84, EIF3C, ZNF12, TTYH3, RELN, VPS26B, RASA3, TRIM11, MAP2K4, MAP4K4

Column: pcbi.1010761.s009.xlsx-Fib_GEMs-V2125
Genes (17): ULK3, DIDO1, CARS2, ATXN7L1, NUMA1, PRPF3, BAMBI, TRIM41, THEM4, PDE12, TMEM260, FLOT2, KLHL6, CXCL8, GRAP, CLDN14, RRAGB

Column: pcbi.1010761.s009.xlsx-Fib_GEMs-V2126
Genes (19): HEXIM1, KLHL21, ZNF678, CNBD2, CSF1R, AP1M1, FOXO4, CRY1, RBM27, SMG6, UBN2, PTPRE, ZNF765, EDRF1, SPOPL, ADCY7, ZNF26, ZNF468, RMDN2

Column: pcbi.1010761.s009.xlsx-Fib_GEMs-V2127
Genes (16): NPEPL1, DDX3Y, TCIM, USP36, RALGAPB, RAPGEF2, EXOC1, PPM1F, NUP58, DOCK5, UBXN11, ASB8, BIRC3, MFSD8, MCM7, RBM33

Column: pcbi.1010761.s009.xlsx-Fib_GEMs-V2128
Genes (14): EXD3, SULF1, APOOL, TMEM245, ATP2B4, ZC3H8, SELENOP, PRRT2, SLC36A1, DENND4C, LSM14B, AGGF1, LAYN, AFF1

Column: pcbi.1010761.s009.xlsx-Fib_GEMs-V2129
Genes (18): IRAK4, THADA, ZMAT3, VWF, SMIM8, B3GNT5, ST3GAL2, OTUD5, CTDP1, ABCC1, GNGT2, ADAT1, TET2, AMFR, ZMYND8, CCDC18, ANXA1, NHSL2

Column: pcbi.1010761.s009.xlsx-Fib_GEMs-V2130
Genes (16): JOSD1, MYSM1, INPP4B, FBXO9, TRMO, TRIQK, MEF2C, VPS33B, SAMD1, BRPF3, APOM, MLLT10, CACNA1A, PHKB, FHOD1, TRIOBP

Column: pcbi.1010761.s009.xlsx-Fib_GEMs-V2131
Genes (17): TRUB1, TANGO2, CD72, NAALADL1, FMR1, KDM7A, PSPC1, SPATA6, CCN1, TNPO3, MCTP2, ZNF12, ATG16L1, PLCG1, TMCC1, STXBP3, SLC7A6OS

Column: pcbi.1010761.s009.xlsx-Fib_GEMs-V2132
Genes (15): ARID3A, CLCN5, SPATA2L, FCN1, SMARCC2, CWF19L1, ATXN3, BRD9, FXYD6, ZNF277, FTH1, FNDC3A, VIRMA, GRAMD1B, MADD

Column: pcbi.1010761.s009.xlsx-Fib_GEMs-V2133
Genes (17): ESF1, PACS1, VPS53, LRRC8D, UBN2, ZSCAN9, TTC39B, INO80D, JAK3, ZNF675, TRIM4, ARHGAP35, SLC6A6, GGA2, MBD5, BMAL1, GPC3

Column: pcbi.1010761.s009.xlsx-Fib_GEMs-V2134
Genes (18): ZNF701, TMEM191B, MARF1, UCHL1, ZNF559, SFN, STRN, ZNF518A, SDR39U1, PROX1, ZNF83, KANSL1L, ARHGAP35, RALGPS2, FSAF1, DMXL1, SPG11, NAPEPLD

Column: pcbi.1010761.s009.xlsx-Fib_GEMs-V2135
Genes (19): ATF5, PRKCH, LAPTM4A, DPP8, ZNF441, MR1, ATM, MLLT3, C2CD2L, MAST4, ISG20, PSMA6, PAXBP1, TCOF1, CDC14A, VCPKMT, CHD1L, PIK3CA, SPINT1

Column: pcbi.1010761.s009.xlsx-Fib_GEMs-V2136
Genes (18): CACNA2D4, TBP, AKT2, JADE2, ACAA2, HIC2, H2AC6, WRN, ARHGAP1, MESP1, KIF5C, HEATR1, ZRANB1, VIM, SLC25A38, MT1H, NAAA, FCGR2B

Column: pcbi.1010761.s009.xlsx-Fib_GEMs-V2137
Genes (19): SH3YL1, CTHRC1, SAXO6, MEX3C, EFNA1, ZBTB49, ALDH3B1, BORCS5, SLC27A3, CXCL13, SORT1, ASXL2, STX12, RALGAPB, PABIR3, SLC2A6, CSF3R, SERPINB4, NPEPPS

Column: pcbi.1010761.s009.xlsx-Fib_GEMs-V2138
Genes (18): LYPD2, NNMT, KDM2A, VPS52, RASA3, COL5A1, MEPCE, SLC20A1, COG1, EAF1, ZNF160, ZNF362, ABHD2, NBPF3, SWAP70, WDR83, SP2, SLC51A

Column: pcbi.1010761.s009.xlsx-Fib_GEMs-V2139
Genes (18): C2orf69, WWP1, TIPE2, SGSM2, C6orf136, H1-0, MICB, ZSCAN16, SHISA2, SYNE1, ZNF480, SBF1, ATG16L1, RSKR, MCF2L2, SPIN2B, ZNF236, SMAD3

Column: pcbi.1010761.s009.xlsx-Fib_GEMs-V2140
Genes (18): CASS4, AP3M2, ARSA, TCF7L2, C6orf132, MVD, PGGHG, AGAP2, RBBP5, KRT17, TSLIG3B, RASA1, CST3, AKT2, RECQL, IGFL2, PPIP5K2, UBAP1L

Column: pcbi.1010761.s009.xlsx-Fib_GEMs-V2141
Genes (17): BLTP1, ZNF544, DEPDC5, ITCH, RAB27B, EPS8L1, RBM12B, SCLT1, STK38L, SLC35E2B, R3HCC1L, GBA2, TCF7L2, DHFR2, ZNF563, MTO1, FKBP11

Column: pcbi.1010761.s009.xlsx-Fib_GEMs-V2142
Genes (17): CD68, PEAR1, CORO1C, TOGARAM1, LEF1, GTF2H2C, RPS3, MTUS1, TMEM181, TUT7, TNIK, ZNF77, EAF2, GMEB1, TARS3, SMCO4, NOL9

Column: pcbi.1010761.s009.xlsx-Fib_GEMs-V2143
Genes (17): SPG11, TAF1C, NVL, SUCO, GCLC, PLBD1, SDE2, FANK1, CCL13, DDX60L, INO80B, MAP3K11, PRPF3, MMP9, FAM43A, H2AC8, ADA

Column: pcbi.1010761.s009.xlsx-Fib_GEMs-V2144
Genes (18): OPN3, LEAP2, SETD1B, ZNF678, TRIM41, ZNF451, PPM1M, ZBTB14, ZNF263, ATXN7, IKBKE, H1-3, CPEB4, SYNJ2BP, ZNF682, MAP3K11, N4BP2, NAIF1

Column: pcbi.1010761.s009.xlsx-Fib_GEMs-V2145
Genes (19): MRE11, DHX8, CAMK1D, BRD3, DCP1B, ATF2, URGCP, THY1, LYSMD3, YTHDF1, GPD1L, SLC27A3, CDADC1, KIAA1328, TMEM88, CEP126, ZBTB34, RECK, NUFIP2

Column: pcbi.1010761.s009.xlsx-Fib_GEMs-V2146
Genes (17): SESTD1, MARK2, GSTP1, SDCBP2, ZNF783, PIGB, EPB41L3, ABHD3, CAMK2D, BMAL1, PITPNM1, GTPBP10, EPG5, FOS, AP1S2, SPIDR, CISH

Column: pcbi.1010761.s009.xlsx-Fib_GEMs-V2147
Genes (17): PAK1, SENP5, TMEM170A, CCDC186, PRDM8, TRAPPC8, ABCC1, ZNF525, KRT17, CRYZL1, SOBP, ZNF333, FXYD6, PLEKHA1, TEP1, MYCL, TNPO3

Column: pcbi.1010761.s009.xlsx-Fib_GEMs-V2148
Genes (19): ITGAX, KDM2B, POLG, YY1AP1, LAMP3, PELI1, MMGT1, ADAP1, CTSC, SMNDC1, SETD1B, ZFP90, AP3M1, BEX4, U2AF1, KIN, RPUSD2, EID3, DSG3

Column: pcbi.1010761.s009.xlsx-Fib_GEMs-V2149
Genes (19): ACSS1, ZNF787, GAPDH, MIS18BP1, ZBTB34, UBE4B, SFT2D2, STIM2, CNTRL, ZCCHC7, SGF29, CLASP2, XPO1, TANGO6, LIMD1, GK5, AP2B1, LPAR6, ATG2B

Column: pcbi.1010761.s009.xlsx-Fib_GEMs-V2150
Genes (15): TRIM4, SPG11, PTCD3, VWA1, SULF1, AKAP17A, EPHX2, BATF, ENPP2, ZNF169, DST, PGAP1, NCDN, ZRANB1, ENTPD1

Column: pcbi.1010761.s009.xlsx-Fib_GEMs-V2151
Genes (15): GCLC, C6orf47, TUBB6, MED15, PDE7A, ZNF91, KMT2C, SEC24A, SLN, CWC25, IFI6, MXI1, SLC7A6OS, MAN2B2, GTPBP2

Column: pcbi.1010761.s009.xlsx-Fib_GEMs-V2152
Genes (18): ZDHHC17, BLNK, ZRANB1, OBI1, PSMA6, HES4, SDCBP2, TYW5, ZNF516, SECISBP2L, SMIM8, ODAD3, FICD, TNFRSF10D, DDIT3, ST3GAL2, PTPN9, PATL1

Column: pcbi.1010761.s009.xlsx-Fib_GEMs-V2153
Genes (15): DENND10, MMD, TMEM71, CEBPA, LCOR, ZNF550, MMGT1, RUNDC1, TUBE1, MAP4K2, PIK3C3, MIIP, MBTD1, CHCHD6, CSNK2A2

Column: pcbi.1010761.s009.xlsx-Fib_GEMs-V2154
Genes (16): TRMT10B, ARID1B, ANKRD17, LRRC8B, LIMS2, ZSWIM8, VCPIP1, ZNF677, TCOF1, TMEM87B, UNK, MT1F, LPCAT2, SDC1, MAP3K3, RALGDS

Column: pcbi.1010761.s009.xlsx-Fib_GEMs-V2155
Genes (16): TPPP3, GABBR1, LFNG, CRTC1, IFI6, CXCL16, RRP12, TAF1, AKAP8, GPATCH2L, ARL4A, ETV6, SOS1, KDM4B, PTBP2, ZC3H18

Column: pcbi.1010761.s009.xlsx-Fib_GEMs-V2156
Genes (17): KRT6B, C2CD5, POLG, USP25, TRMT1, PARP12, SZT2, HYCC1, RNPC3, TAB3, NRIP1, STN1, ZNF354B, MRPL1, MEMO1, CLDN5, PDIK1L

Column: pcbi.1010761.s009.xlsx-Fib_GEMs-V2157
Genes (19): CXCL8, PPP6R3, TTBK2, NEXN, SIPA1L1, CLK2, CCDC80, GPR137B, ZC3H4, NOTCH2, LYN, RYBP, FLCN, ATG7, SLC26A11, FKBP15, MAP3K5, ZNF678, EHMT1

Column: pcbi.1010761.s009.xlsx-Fib_GEMs-V2158
Genes (17): ATP2B4, DDX60L, CENPB, ELMO2, USP36, SLC7A5, RPRD1B, SWSAP1, CLOCK, PXDN, CDAN1, NSUN3, FOXJ2, TTPAL, GCC1, ALG12, SENP6

Column: pcbi.1010761.s009.xlsx-Fib_GEMs-V2159
Genes (19): CDK6, F2RL3, TRAPPC14, LCORL, PHAF1, CC2D1A, IGF2, CMPK2, WDFY3, SLC4A8, SGF29, TUBB6, FBXL5, ZSWIM8, DDIT4, TBC1D10B, GADD45G, TPCN2, LMNA

Column: pcbi.1010761.s009.xlsx-Fib_GEMs-V2160
Genes (17): PAQR8, CHM, CHKB, ADAMTS6, MRPS24, APOM, PPIC, USP47, PTPN9, ALPL, FBN2, USP4, ZNF248, RNF14, PPP1R21, ARNT, TYW5

Column: pcbi.1010761.s009.xlsx-Fib_GEMs-V2161
Genes (19): MAP2K4, NRF1, SRD5A3, INKA2, POLH, MZF1, F8, LRRC15, SRF, ZNF830, IGSF8, FOXO1, TAGLN, UBR5, KCNMA1, SEC16A, LETMD1, CEBPB, LRRN3

Column: pcbi.1010761.s009.xlsx-Fib_GEMs-V2162
Genes (15): PGGHG, CEP295, INPP5B, LAIR1, EXOC4, PDLIM5, TFE3, UBR1, WASHC4, CCL7, TRMT10B, IFI44L, GPHRB, PLXNA3, RABEP2

Column: pcbi.1010761.s009.xlsx-Fib_GEMs-V2163
Genes (17): INPP4A, REC8, KCTD2, CD27, PANK4, SLC2A14, NRIP1, ATP1B1, PLCG1, BTG2, ID4, TNFSF4, ZNF254, IGFBP4, S100A4, COMP, B4GALT5

Column: pcbi.1010761.s009.xlsx-Fib_GEMs-V2164
Genes (18): TMEM192, PDGFA, NRDE2, A2M, HAGHL, IL2RB, TNRC18, HERC1, UHRF2, VPS13A, SRGAP2C, TBKBP1, SENP6, NCOA1, UBA7, IFITM3, RRAGB, USP11

Column: pcbi.1010761.s009.xlsx-Fib_GEMs-V2165
Genes (17): DIAPH2, CWF19L1, KLF2, AGTPBP1, FHL3, C5orf63, MTHFSD, ZMYM3, SLC30A1, ZNF500, BLTP3B, TTL, HS3ST1, PXK, FAM117A, BEX4, SLC12A6

Column: pcbi.1010761.s009.xlsx-Fib_GEMs-V2166
Genes (15): PLPPR2, PYROXD2, TRMT13, UBE2C, WDR48, CTBP2, ATF5, KYAT1, STAT5A, ZNF160, NSUN6, MAP4K2, PIAS3, ZNF626, TECPR1

Column: pcbi.1010761.s009.xlsx-Fib_GEMs-V2167
Genes (18): PFN2, TOR1AIP2, GAPVD1, TMEM164, ARIH1, MCM5, TMEM209, ZNF512, CAPN7, PDP1, CCDC3, STARD9, DCAF16, JUN, JDP2, KIF19, C2orf76, SLC2A1

Column: pcbi.1010761.s009.xlsx-Fib_GEMs-V2168
Genes (15): PBXIP1, NOP9, MAP3K8, ZNF548, AEBP2, PPP1R16B, ATG9A, CLCN6, FBXW4, ADAM15, TMTC1, LRRC32, CENATAC, CTBP1, CHD8

Column: pcbi.1010761.s009.xlsx-Fib_GEMs-V2169
Genes (19): ZBED6, FAM184B, NAPB, KPNA5, BTN3A1, ZYG11B, KLHDC10, IPO8, CDH11, WHRN, KSR1, PROX1, OLIG1, PBXIP1, JAK3, ASB7, FOXJ2, MORC3, MCTP1

Column: pcbi.1010761.s009.xlsx-Fib_GEMs-V2170
Genes (18): ATE1, CAMK1D, SLC43A1, RNF103, MON2, MNT, FGFR1, ZSWIM1, RC3H2, QRICH1, ZNF747, ZNF480, SFT2D2, NEK9, TRIP12, DNASE1, SLC39A8, CBFA2T2

Column: pcbi.1010761.s009.xlsx-Fib_GEMs-V2171
Genes (18): FAM221A, ADAM28, NGLY1, STRN4, THEM4, ARHGAP24, HERC5, RUNX3, CAPRIN2, ZBTB10, GPHRB, UVRAG, STX16, APOL1, RMND5A, WARS1, TRIB3, COQ10A

Column: pcbi.1010761.s009.xlsx-Fib_GEMs-V2172
Genes (16): OASL, NPHP3, ZNF407, KIN, SUPT3H, DNAJB1, HBA1, SMARCD3, GAK, SLC16A6, DUSP4, DCN, CERK, ELMOD3, ATP6V0A1, ICE2

Column: pcbi.1010761.s009.xlsx-Fib_GEMs-V2173
Genes (17): CCNT1, KDM5C, LRRC17, KDM5D, STK38L, SOCS2, PDLIM5, ZNF267, KCTD21, H3-5, STRBP, BPGM, TRIM39, TAF1, DYRK1A, ZNF559, TMEM245

Column: pcbi.1010761.s009.xlsx-Fib_GEMs-V2174
Genes (18): MAFB, STARD9, SP3, DDX60L, CYB5D1, NACA2, CNEP1R1, EPCIP, TMEM255B, MIGA1, RSAD1, ENC1, S100A6, EPS8L1, GSTP1, DOP1A, PPM1A, DPP8

Column: pcbi.1010761.s009.xlsx-Fib_GEMs-V2175
Genes (18): USP36, PIEZO1, RIMKLB, CBFA2T2, NPHP3, ACAD8, ERCC6L2, VPS45, EGLN1, ARHGAP11B, ZC3H18, GCA, TP53INP2, ZNF875, VRK3, TRMT10B, ZNF281, PCNA

Column: pcbi.1010761.s009.xlsx-Fib_GEMs-V2176
Genes (17): ACTR3B, VPS53, RFFL, LHPP, FOXK1, NAB1, FCER1A, IGF2, MBTPS1, GLUL, TTC12, ALG12, ZNF638, ZMYM5, PUM2, ANKRA2, RFX7

Column: pcbi.1010761.s009.xlsx-Fib_GEMs-V2177
Genes (18): CORO7, KAT7, LRRC32, MACIR, WDR5B, HAUS2, ABR, RALGAPB, IL13RA1, RRAGD, DDX60, TSLIG2, FHIP1B, U2AF1, RPS6KC1, TMCC1, SEL1L, ANKRD49

Column: pcbi.1010761.s009.xlsx-Fib_GEMs-V2178
Genes (18): ZNF500, PRG4, CAMKK2, PDGFD, VPS54, KRABD5, ZNF526, ZNF687, TMEM144, TMCC1, PGAP3, CMTR1, DRC8, NMT2, KCTD18, TMEM168, HELZ2, HTT

Column: pcbi.1010761.s009.xlsx-Fib_GEMs-V2179
Genes (18): VPS41, UGGT1, CDCA7, GASK1B, ZNF780A, ORC2, MAP2K4, NBPF12, TCTA, FEM1A, ALDH5A1, ARPIN, AP4E1, PDP1, NCDN, KIAA0319L, ZBTB41, ASXL2

Column: pcbi.1010761.s009.xlsx-Fib_GEMs-V2180
Genes (18): BCO2, ATG9A, SIRPA, STRN3, IL36RN, GPD1L, NR2C1, SMG5, RRP12, MMGT1, SCRN2, SLC7A6, ESF1, FAAP100, TAL1, HCAR3, VPS8, RBM43

Column: pcbi.1010761.s009.xlsx-Fib_GEMs-V2181
Genes (17): SMAD1, ERO1B, DDX60, SLC25A30, MED1, PARP16, MCOLN1, CP, MDM4, PI16, DAPK2, SH2B1, ZNF566, RABL2B, INPP5B, ZSWIM8, SNAI1

Column: pcbi.1010761.s009.xlsx-Fib_GEMs-V2182
Genes (18): ZNRF1, SULF1, NFE2L3, TDRD3, PPP1R3E, GGA2, ARL8A, ST6GALNAC6, POLG, CENATAC, MSRB1, LAPTM4A, SNX13, GRIPAP1, ATP6V0A2, ADAMTS10, ZBTB25, NOMO1

Column: pcbi.1010761.s009.xlsx-Fib_GEMs-V2183
Genes (15): ZBED2, MEGF9, KDM4B, QPCT, C12orf76, SLC25A38, VWA1, CALHM2, PDP1, DYRK1A, GBA2, FZD3, ACYP2, WASHC2C, POC5

Column: pcbi.1010761.s009.xlsx-Fib_GEMs-V2184
Genes (16): RLF, SERF1A, NEMP2, MAP7D3, ZKSCAN8, MIOS, TCF7, NOL10, VPS8, TNPO3, MT2A, ITGA2, NRP2, HSP90AA1, LRRK2, DSTYK

Column: pcbi.1010761.s009.xlsx-Fib_GEMs-V2185
Genes (17): CEP85L, ADAMTS6, PIKFYVE, XPNPEP3, OAF, ZRANB1, PELI3, RNFT1, ATG14, RREB1, XRN1, CHD8, SP1, FOXK2, NUFIP2, UBASH3B, ZSCAN26

Column: pcbi.1010761.s009.xlsx-Fib_GEMs-V2186
Genes (18): ZNF224, TAPT1, MMP2, LIN7A, ALG11, NBPF14, FDXACB1, RIC1, ZNG1B, METRNL, NFYA, ATOSB, GOLGA8A, RNF38, RNF138, CHORDC1, DIS3L2, CBL

Column: pcbi.1010761.s009.xlsx-Fib_GEMs-V2187
Genes (17): GPAT4, WDR27, HELQ, GLE1, SPTSSB, HOPX, MAPK8IP3, PDGFA, NEK7, OGT, PPWD1, SPATA13, KDM5D, TGFBRAP1, NCOR2, FBXO42, C15orf40

Column: pcbi.1010761.s009.xlsx-Fib_GEMs-V2188
Genes (15): VPS13B, FBXO3, NF1, MOSPD2, TRIP12, IKZF5, CEMIP2, EGLN3, SUPT6H, CLCN5, FAAP100, RNF138, EXOC2, SOX2, ZC3H18

Column: pcbi.1010761.s009.xlsx-Fib_GEMs-V2189
Genes (16): POFUT2, BLTP1, STXBP4, VILL, HIPK1, TRAF5, CFP, MMP2, IDE, NHERF2, ASNS, ABCG1, CRTC3, EBLN2, TENT5A, ZMIZ1

Column: pcbi.1010761.s009.xlsx-Fib_GEMs-V2190
Genes (16): DHX58, CSTF2T, ZC3H7A, ITGA2, TRIM35, MIB1, LDLRAD4, ZSCAN26, RMDN2, HGS, DNAJA4, SUGCT, FRAT2, UBR1, MTMR11, ELMOD3

Column: pcbi.1010761.s009.xlsx-Fib_GEMs-V2191
Genes (15): TRIM39, ARFGEF1, MFSD8, TAOK2, TOP2A, ARMH3, BCL11A, DUSP1, TRAF5, HSD11B1, SLC25A37, IKZF5, ZNF263, JOSD1, BTBD7

Column: pcbi.1010761.s009.xlsx-Fib_GEMs-V2192
Genes (16): ZNF263, PDK1, DHRS1, ZNF264, LFNG, PIK3CA, ACAD8, DENND2C, CDKN2A, ZNF726, AK5, MORC3, ZNF880, ZCCHC18, COG2, UAP1

Column: pcbi.1010761.s009.xlsx-Fib_GEMs-V2193
Genes (17): TRIM33, TLK1, LDLR, ZNF451, SGPP1, MTMR12, STAG3, BANP, TUBA1A, PRIMPOL, PPP3R1, EREG, LDLRAP1, TFE3, IL33, ABCB7, NAP1L5

Column: pcbi.1010761.s009.xlsx-Fib_GEMs-V2194
Genes (18): INSR, USP20, PRRT2, SWSAP1, CDKAL1, TMEM191B, ARHGEF11, LUM, CNOT11, ZMYM3, MEF2C, ARB2A, GREM1, KDM3B, RUNDC1, CENPF, RBM45, ZNF780B

Column: pcbi.1010761.s009.xlsx-Fib_GEMs-V2195
Genes (16): ZNF317, CYP4V2, RABGEF1, MIA3, MICAL2, JARID2, KRT5, SH2B1, MYL11, SLC10A7, PLK2, TMEM181, TRIM23, TAF13, SLC35E1, ZBTB41

Column: pcbi.1010761.s009.xlsx-Fib_GEMs-V2196
Genes (18): C3orf62, MMGT1, CDK11A, CLDND2, DNMT3A, RAB20, ETV6, TRIM11, CTTN, CNOT11, TREM1, EED, SRGAP2, HCFC1, TSHZ1, SPEN, ASB1, TTC33

Column: pcbi.1010761.s009.xlsx-Fib_GEMs-V2197
Genes (17): MAP3K5, SOWAHD, CYRIA, NMT2, ZNF830, MAPK8IP3, RAB3GAP2, RASSF4, RCOR1, BMP2K, ATP9B, THADA, TBC1D20, UPP1, ZNF566, FCSK, UBXN11

Column: pcbi.1010761.s009.xlsx-Fib_GEMs-V2198
Genes (19): CSGALNACT2, POLR2A, SERPINB3, ZNRF2, PCYT1A, MTMR6, PGGHG, THEM4, ATXN7L3B, WWTR1, C2orf42, KDM6B, PIK3CA, MAP4K2, EXOC3, TDP1, SLC43A2, PI4KB, MAML2

Column: pcbi.1010761.s009.xlsx-Fib_GEMs-V2199
Genes (15): GALNT1, ELK3, IRAK1, DSC2, TRMT2B, CWF19L1, APOE, ARRDC3, C12orf76, PIBF1, TK2, POLRMT, HIRA, KRI1, GMPR

Column: pcbi.1010761.s009.xlsx-Fib_GEMs-V2200
Genes (18): EDEM3, SAMD9, NFATC2, RFX2, SELENOM, UQCC5, KPNA6, MTMR4, BDKRB2, GZF1, IQSEC1, ITPK1, PABPC3, ZBTB44, PRDX1, ZNF350, QTMAN, TFDP2

Column: pcbi.1010761.s009.xlsx-Fib_GEMs-V2201
Genes (17): RC3H2, NR2C1, FRAT2, ASRGL1, LTB4R, ABCB10, FBXO21, PRKAB2, ENTPD4, STX17, FBXO42, TAF4, RFX2, SPTY2D1, C3orf38, TTC33, HYCC2

Column: pcbi.1010761.s009.xlsx-Fib_GEMs-V2202
Genes (16): RASA1, PGGT1B, HECTD4, FEM1B, FOXJ3, OAS3, CORO7, WDR54, RAD9A, METTL17, APOOL, E2F3, MON2, CALCRL, PDE3B, GATAD2B

Column: pcbi.1010761.s009.xlsx-Fib_GEMs-V2203
Genes (18): PTPRG, IREB2, CDK12, CLSTN1, GPS2, CLDN14, SLC24A1, PIAS3, ABI3, ABHD17A, TNFAIP2, ERN1, CCDC136, SWSAP1, NBPF15, SNTB2, RRN3, RRAS2

Column: pcbi.1010761.s009.xlsx-Fib_GEMs-V2204
Genes (16): CD177, GTF2IRD2B, TMEM106A, NCOA1, EPM2AIP1, AEBP2, CEPT1, DBF4B, INTS15, RAF1, TTC39B, CGAS, JARID2, PPP6R3, PHTF2, MKLN1

Column: pcbi.1010761.s009.xlsx-Fib_GEMs-V2205
Genes (18): SRPX, FBXO11, CEPT1, ZDHHC20, PDZD8, NLRC5, NPL, HMOX1, ATE1, PIAS3, ZNF430, CARS2, ZNF562, CLDN4, AOAH, FBXL5, GABPB2, CABIN1

Column: pcbi.1010761.s009.xlsx-Fib_GEMs-V2206
Genes (18): DTNBP1, ZMIZ1, DOCK5, CNOT4, THBS4, BNIP3, ESCO1, CYB5R5, FBXO9, PLK2, CLMN, ZMAT3, DPP4, INTS8, EHMT2, ERCC5, TRAF6, GPS2

Column: pcbi.1010761.s009.xlsx-Fib_GEMs-V2207
Genes (18): EGLN1, DGAT2, PEX39, MUC4, ZNF37A, KMT2D, ZC3H10, TBX1, IFIT1, TRMT10B, NR2C2, PPP1R3E, ADAM19, ATAD2, COL1A1, CA5B, ID2, MOB1B

Column: pcbi.1010761.s009.xlsx-Fib_GEMs-V2208
Genes (18): GAB2, CAMK4, ZBED6, ARMC5, TMEM209, PMAIP1, VPS53, USP6, POFUT4, LIF, ZNF586, ATF2, SNTB2, ZDHHC18, STXBP5, ZNF493, MCPH1, ZNF230

Column: pcbi.1010761.s009.xlsx-Fib_GEMs-V2209
Genes (19): SSBP2, NRIP1, RNASEK, ZMYND8, ZNF160, HDDC3, TET2, ATP2B4, KRT14, NEXN, ARMC2, TNFRSF10A, SNX14, RNF41, APOL1, ZXDC, HIP1, TCAF2, ZNF7

Column: pcbi.1010761.s009.xlsx-Fib_GEMs-V2210
Genes (17): CDK19, ANKRD52, TMOD1, SOX17, COL5A1, TNFRSF10D, RMND5A, KRT6B, PHC3, U2AF1L4, GCA, FABP4, ELMO2, INPP5B, KBTBD2, PLAC9, TCHP

Column: pcbi.1010761.s009.xlsx-Fib_GEMs-V2211
Genes (18): TNK2, SIMC1, FMR1, FYCO1, L3MBTL4, EDN2, TAB3, INAFM2, YTHDF3, AKAP8, ZNF160, AKR1C1, TMEM200A, YTHDC2, TMCC1, VIM, FIG4, ZBTB7B

Column: pcbi.1010761.s009.xlsx-Fib_GEMs-V2212
Genes (19): ZFAND4, TIMP2, PEX26, TTL, ANKRD36, ADPRH, ARHGAP35, SLC25A20, AQR, FMR1, UVSSA, ATP7A, HSPB8, SNRK, ETFBKMT, ADNP2, TSLIG3B, VEZF1, ZNHIT6

Column: pcbi.1010761.s009.xlsx-Fib_GEMs-V2213
Genes (15): KIAA0930, SDE2, PXN, PLEKHF2, ADAMTS10, WBP1, SYNGR1, THAP2, NUDT19, ZNF559, MMP23B, UGGT1, PBRM1, ASXL1, KRT15

Column: pcbi.1010761.s009.xlsx-Fib_GEMs-V2214
Genes (18): SFT2D2, INPPL1, MAVS, H1-4, TBPL1, STX3, ARID1A, ZNF248, ATP1A3, PIK3CA, ZNF292, SCIMP, YTHDC2, ADARB1, TNPO3, RNF24, TRUB1, PMS1

Column: pcbi.1010761.s009.xlsx-Fib_GEMs-V2215
Genes (17): DTNBP1, CLK4, TRPS1, LOXL1, BRCC3, ANKAR, MPHOSPH9, MINDY2, ZNF776, DST, KIAA0232, TSLIG3B, CLASP2, IRAK4, C5AR2, GJA1, WRN

Column: pcbi.1010761.s009.xlsx-Fib_GEMs-V2216
Genes (18): UBR3, TMUB2, HCFC2, PLA2G7, SLMAP, RCOR3, APLN, ZSCAN18, USF3, ZNF493, ATXN7, ANKS3, CXADR, MIDN, TCEAL9, IKZF5, RHOJ, SLC35A3

Column: pcbi.1010761.s009.xlsx-Fib_GEMs-V2217
Genes (16): MSRB1, RAD51B, RAD9A, ULK2, TRIOBP, GLYR1, MAP9, PHF12, LYRM1, MAP3K3, PPP2R2B, OTULIN, SERINC5, CCDC71L, EXOC4, SPRR3

Column: pcbi.1010761.s009.xlsx-Fib_GEMs-V2218
Genes (15): PEX1, ZFAND2A, AGPAT3, SDC1, TSC2, ZNF84, ZNF385A, KPNA6, LYRM7, ZFP30, SERPINB8, ARHGAP12, AP5M1, ZNF117, NACC2

Column: pcbi.1010761.s009.xlsx-Fib_GEMs-V2219
Genes (17): ATP5MGL, NKRF, MED13, NRG1, SERTAD2, ACYP2, STRADB, SYCE1L, ADGRE2, MLXIP, GSN, GSTM3, KLHL25, RPRD1A, DUSP22, MAN2C1, ZNF335

Column: pcbi.1010761.s009.xlsx-Fib_GEMs-V2220
Genes (18): IRS2, ZNF333, B4GALT1, ZNF516, BMPR2, AEBP2, CWC25, LIM2, TYW1B, KCTD20, FABP4, SAP30, DIS3, PPFIBP1, METTL8, NF1, PPM1K, CRISPLD2

Column: pcbi.1010761.s009.xlsx-Fib_GEMs-V2221
Genes (17): JADE2, HNRNPLL, TASOR2, OLIG1, NCOA3, ZNF48, NPRL2, ZFHX3, MCM9, CBL, ZNF222, SHLD1, HMGCR, MITF, WWP1, FBXW8, ZNF766

Column: pcbi.1010761.s009.xlsx-Fib_GEMs-V2222
Genes (19): STIM2, AP1AR, TAF1, ALPK1, COG5, HBA1, CLEC16A, MAN2C1, TCF7L2, PRKAG2, EHMT1, AKTIP, OMA1, RIC3, ZSCAN26, CREM, CKB, ZFYVE27, SPATA13

Column: pcbi.1010761.s009.xlsx-Fib_GEMs-V2223
Genes (18): SNN, SAMD10, MYL5, PRRC2B, ETFBKMT, FKBP15, IKZF5, TAF6L, SIPA1L3, SPARCL1, ZFP91, KRT5, ADAM12, INPP4A, WDR83, TMEM107, TIPARP, NCBP3

Column: pcbi.1010761.s009.xlsx-Fib_GEMs-V2224
Genes (19): ZBTB1, YJU2B, MAP3K14, PDS5B, PHAF1, ATOSA, CLASP1, LRRC8C, STRIP1, INTS8, FAM53C, TET3, NR2C1, NCK2, CDK13, IST1, DDIT4, PRPF18, COG2

Column: pcbi.1010761.s009.xlsx-Fib_GEMs-V2225
Genes (19): MILR1, FBXO48, B4GALT1, DMKN, ATP11A, EP400, SPRR2A, OSGIN2, NCBP3, NBPF14, PRR14L, IL4I1, CXCL8, STX3, VPS13A, ZNF665, ZNF385D, BLK, ATP6V1E2

Column: pcbi.1010761.s009.xlsx-Fib_GEMs-V2226
Genes (18): ZNF512, BCDIN3D, ELMOD3, MNMIP1, PANK4, TUBGCP2, C19orf33, KIZ, SMAGP, ANKRD28, GOLM2, VPS13B, NPTN, SEC16A, RBM12, TRIB2, URGCP, PLAC9

Column: pcbi.1010761.s009.xlsx-Fib_GEMs-V2227
Genes (18): RDH13, PARP4, COQ7, CLK4, NTHL1, PRXL2A, ZNF217, SNX13, DENND4C, ANO6, MR1, ASF1A, ARMC5, ATXN1L, ZNF384, MAPK14, MED23, FURIN

Column: pcbi.1010761.s009.xlsx-Fib_GEMs-V2228
Genes (16): RBM41, ADGRF5, PBRM1, SKI, SETBP1, CPNE8, DIS3, STYX, SGPP1, BANP, TAF1A, SLC2A13, PLXNC1, TOP3A, FNIP2, SAXO6

Column: pcbi.1010761.s009.xlsx-Fib_GEMs-V2229
Genes (17): ZBTB7B, ASB8, MRPL10, WDR76, C3, SLC25A45, MSRB1, ARSB, KLHL18, THSD1, KIAA0232, AP3M1, CD14, CCDC32, AHCYL2, EML2, PNPLA6

Column: pcbi.1010761.s009.xlsx-Fib_GEMs-V2230
Genes (17): DGCR6, TNIP3, IL18R1, APH1B, WWP1, TUBA1A, MMP3, TNFSF12, ACTR3B, FDXACB1, RNF220, TFCP2, ZNF559, ZBTB37, UPF3B, DDHD2, ABCD1

Column: pcbi.1010761.s009.xlsx-Fib_GEMs-V2231
Genes (18): STN1, ZMYND11, PCED1A, PEX26, CRYAB, EPHX2, ZNF264, ZMYM5, RERE, MLLT11, ZNF350, C2orf69, TRMT10C, CCN2, NCK2, CLASP1, TIPARP, TEP1

Column: pcbi.1010761.s009.xlsx-Fib_GEMs-V2232
Genes (18): ACSS1, LAPTM4A, CEP120, UBR4, SLC38A9, KRT15, WDR73, CXCL5, MTF1, SLC2A3, TBK1, GCLC, PTPRS, CLDN1, FBRS, CASC3, HAGHL, IFT38

Column: pcbi.1010761.s009.xlsx-Fib_GEMs-V2233
Genes (17): LENG8, CACNA1A, RFX3, EPS8, VWA5A, MORC3, ZMYND8, FAM8A1, GABPB2, SERINC2, NOL12, C2, CTDSPL2, SEMA6B, MT2A, EGR1, ZBTB11

Column: pcbi.1010761.s009.xlsx-Fib_GEMs-V2234
Genes (15): YY1AP1, PLB1, ZNF467, AFTPH, FBXW4, PYGO2, TNFRSF1B, XRRA1, TYW5, SELENON, IL6, SESTD1, PGAP6, SLF1, MTMR4

Column: pcbi.1010761.s009.xlsx-Fib_GEMs-V2235
Genes (17): ZNF775, SLFN11, TUBGCP4, C6orf136, KIAA0586, H3-5, SPINT1, ACKR3, AVL9, FHIP2A, LAMA4, H2AC20, NCF4, NSMAF, ZHX3, VMAC, VPS13A

Column: pcbi.1010761.s009.xlsx-Fib_GEMs-V2236
Genes (16): TARBP1, SIMC1, SBNO1, TMEM167B, RTP4, AFF1, MESP1, AQR, PPP1R9B, AP4B1, DBF4, ITFG2, CXXC5, CRCT1, GABPA, PBRM1

Column: pcbi.1010761.s009.xlsx-Fib_GEMs-V2237
Genes (17): C1S, NRIP1, THADA, POLM, MOSPD2, FHIP2B, MED13L, CBFA2T2, BCL2L11, CD200, CGRRF1, PYROXD2, NUP50, FCER1G, TRIM66, SLC20A1, SRGAP2B

Column: pcbi.1010761.s009.xlsx-Fib_GEMs-V2238
Genes (19): ELF3, ATE1, PDPR, RIMKLB, ACTA2, ADAT1, SEMA6A, RPA4, STAT5B, SPEN, ZNF784, VAMP4, PRRC2A, MTRFR, TMEM41B, ZNF680, POMC, ZNF516, SUGP2

Column: pcbi.1010761.s009.xlsx-Fib_GEMs-V2239
Genes (18): C1orf56, PPP1R10, PRRX1, EEIG2, USP21, TMED8, VMO1, SMC1A, CIDEB, IRF7, USP19, SGMS2, CYP4V2, KLHL9, PPBP, ADAM15, CLK4, ATG16L1

Column: pcbi.1010761.s009.xlsx-Fib_GEMs-V2240
Genes (17): NAP1L5, YTHDF1, KIAA0232, BCL6, TP53INP1, ZRANB1, CASP2, SPOP, RIC1, PRR7, NOTCH4, IST1, NCOA3, TARBP1, NR2F2, TAPBPL, RECK

Column: pcbi.1010761.s009.xlsx-Fib_GEMs-V2241
Genes (17): CNBD2, SCYL2, MGRN1, NCOA3, ZNF333, AGPAT3, TPM1, C12orf75, ZZEF1, BLM, GTF3C1, ZNF587, DUSP28, ETV6, C2CD4B, ZNF26, AGO3
